Paper: PMC6585317
Gene lists read by software from the paper's tables and supplementary files (Rummagene). Names were converted to human gene symbols, whatever the organism studied; row order is not kept.

Column: JAH3-8-e011922-s002.xlsx-ST1-Unnamed_1; JAH3-8-e011922-s002.xlsx-ST2-Unnamed_1
Caption: modest, thus decreasing the likelihood of identifying spurious associations attributed to population stratification (Figure **S1**)  Table S1. Results of 12 Loci Significantly Associated With Circulating Glycine Levels Stratified by Metabolomics Platform Table S2. Results of 12 Loci Significantly Associated With Circulating Glycine Levels Stratified by Sex Table S3. PheWAS Results for 12 Loci Significantly Associated With Circulating Glycine Levels Table S4. Association of 12 Glycine‐Associated Loci With CAD in CARDIoGRAM+C4D and UK Biobank Table S5. Individual and Joint SNP Effect Associations and Mendelian randomization analysis of Glycine‐Associated Loci With Traditionally CAD Risk Factors  Click here for additional data file
Genes (10): ACADM, ABO, TRIB1, GCSH, CPS1, PHGDH, GLDC, PTPRD, PSPH, ALDH1L1
